Gene lists read by software from the paper's tables and supplementary files (Rummagene). Names were converted to human gene symbols, whatever the organism studied; row order is not kept.

Genes (24): PECAM1 F3 CD63 SELP CD86 CD69 CD44 ROR1 CD209 CD24 PTPRC GP9 CD4 ITGB1 ITGA5 NCAM1 CD40 CD9 CD14 CD81 CD2 CD8A MCAM CD19
Column: ijms-22-04653.nxml--Marker
Caption: of detection for 21 of the 37-exosome proteins, and 10 in the Exo-spin™ samples (**Table 1**)  Mean median allophycocyanin (APC) fluorescence intensities of markers detected by MACSPlex kit in preparations of small extracellular vesicles purified by differential ultracentrifugation (DUC) and Exo-spin™ (paired samples from 6 donors). The negative controls are marked in grey color. The markers were regarded as present when their median APC fluorescence intensities were above 1000 procedure defined unitsCD62PCD41bCD42aCD9CD63CD29HLA-ABCHLA-DRDPDQCD24CD81CD31CD56CD105CD40CD3CD45CD69CD44CD146CD25CD142CD86CD8CD14CD49eCD326ROR1mIgG1 ctrlCD133/1CD4CD20REA ctrlCD2MCSPCD209CD11cCD19SSEA-4CD1c

Paper: PMC8124960
